Paper: PMC11922215
Source: Rummagene, which extracts columns of genes from supplementary tables. Genes are given as human symbols even where the study used another organism, and not in the table's order.

Column: pone.0315890.s001.csv--Unnamed_0
Genes (25): CD44 CD209 CD2 ITGA5 F3 ROR1 CD69 CD63 PTPRC CD19 CD81 SELP CD14 PHB2 CD4 NCAM1 CD40 GP9 CD8A MCAM CD86 CD9 CD24 ITGB1 PECAM1
